Paper: PMC12398375
Gene lists read by software from the paper's tables and supplementary files (Rummagene). Names were converted to human gene symbols, whatever the organism studied; row order is not kept.

Column: curr-urol-19-321.nxml-Table_1-Chromosome_locus
Genes (59): ADSS1, AK9, APOBR, ATP1B1, ATP2A1, ATXN2L, BANF1, C18orf32, CCDC12, CCDC38, CD164, CLPTM1L, DNAJC4, ELOVL1, FAM53A, FCGRT, FIG4, HAL, JRK, KIF9, LAT, LY6D, LY6K, LYNX1, LYPD2, MICAL1, MT1A, NDUFB8, NOSIP, NUPR1, OPN1SW, PPP1R13B, PRR12, PRRG2, PTPN23, QPRT, RABEP2, RASGRP2, RCN3, RHPN2, SEC31B, SH2B1, SIPA1, SIVA1, SLBP, SLC25A21, SLURP1, SMPD2, SPNS1, SULT1A1, SULT1A2, TACC3, TBKBP1, THEM6, TMEM129, WDR88, XRCC3, ZFYVE21, ZNF197
